Gene lists read by software from the paper's tables and supplementary files (Rummagene). Names were converted to human gene symbols, whatever the organism studied; row order is not kept.

Genes (83): ADM, AGT, AKT1, ALDH3A2, BCL2A1, BCL2L1, BIRC2, BIRC3, CCL11, CCL2, CCL22, CCL5, CCND1, CCR5, CD40, CD69, CD80, CD83, CDKN1A, CFB, CSF1, CSF2, CSF2RB, CSF3, CXCL1, CXCL10, CXCL2, CXCL8, CXCL9, EGFR, EGR2, F3, F8, FAS, FASLG, GADD45B, GUSB, ICAM1, IFNB1, IFNG, IL12B, IL15, IL1A, IL1B, IL1R2, IL1RN, IL2, IL2RA, IL4, IL6, INS, IRF1, LTA, LTB, MAP2K6, MMP9, MYC, MYD88, NFKB1, NFKB2, NFKBIA, NQO1, NR4A2, PDGFB, PLAU, PTGS2, REL, RELA, RELB, RPLP0, SELE, SELP, SNAP25, SOD2, STAT1, STAT3, STAT5B, TNF, TNFRSF1B, TNFSF10, TP53, TRAF2, VCAM1
Column: 41467_2021_27488_MOESM3_ESM.xlsx-Fig4c-Unnamed_0

Genes (83): AKT1, AMBRA1, APP, ATG10, ATG12, ATG16L1, ATG16L2, ATG3, ATG4A, ATG4B, ATG4C, ATG4D, ATG5, ATG7, ATG9A, BAD, BAK1, BCL2, BCL2L1, BECN1, BNIP3, CASP3, CASP8, CDKN1B, CDKN2A, CLN3, CTSB, CTSD, CTSS, CXCR4, DAPK1, DRAM1, DRAM2, EIF2AK3, EIF4G1, ESR1, FADD, FAS, GAA, GABARAP, GABARAPL1, GABARAPL2, GUSB, HDAC1, HDAC6, HGS, HPRT1, HSP90AA1, HSPA8, HTT, IFNG, IGF1, INS, IRGM, LAMP1, MAP1LC3A, MAP1LC3B, MAPK14, MAPK8, MTOR, NFKB1, NPC1, PIK3C3, PIK3CG, PIK3R4, POMT1, PTEN, RAB24, RB1, RGS19, RPS6KB1, SNCA, SQSTM1, TBP, TGFB1, TGM2, TMEM74, TNF, TNFSF10, TP53, ULK1, ULK2, UVRAG
Column: 41467_2021_27488_MOESM3_ESM.xlsx-FigS6o-Symbol

Genes (6): CD46, CD55, CFD, CFH, CFI, DRD4
Column: 41467_2021_27488_MOESM3_ESM.xlsx-FigS12-gene

Paper: PMC8674335
